Paper: PMC7930267
Gene lists read by software from the paper's tables and supplementary files (Rummagene). Names were converted to human gene symbols, whatever the organism studied; row order is not kept.

Column: 41598_2021_84568_MOESM7_ESM.xlsx-Table_S1-Symbol
Caption: increased expression in LNM, while a decrease was observed in 70 genes (Supplementary Table **S1**)  Supplementary Table S1
Genes (360): A2M, ABL1, AKT3, ANP32B, ANXA1, APOE, APP, ATF1, ATF2, ATG10, ATG12, ATG16L1, ATG5, ATG7, ATM, AXL, BATF, BAX, BCL10, BCL2, BCL2L1, BCL6, BLNK, BMI1, BST1, BST2, BTK, BTLA, C1QA, C1QB, C1QBP, C1R, C1S, C2, C3, C3AR1, C4B, C7, CARD11, CASP1, CASP3, CASP8, CCL14, CCL18, CCL19, CCL2, CCL21, CCL28, CCL4, CCL5, CCND3, CCR2, CCR7, CD14, CD163, CD164, CD180, CD19, CD2, CD200, CD209, CD22, CD247, CD27, CD276, CD28, CD34, CD36, CD37, CD38, CD3D, CD3E, CD3G, CD4, CD40, CD44, CD46, CD47, CD48, CD5, CD53, CD55, CD58, CD59, CD6, CD63, CD68, CD7, CD74, CD79A, CD79B, CD81, CD8A, CD8B, CD9, CD96, CD99, CDH1, CDH5, CDKN1A, CEACAM1, CEBPB, CFB, CFD, CFI, CHIT1, CKLF, COL3A1, COLEC12, CR2, CREB1, CSF1, CSF1R, CSF2RB, CSF3R, CTSH, CTSS, CTSW, CX3CL1, CXCL12, CXCL13, CXCL14, CXCL16, CXCL2, CXCR4, CXCR6, CYBB, CYFIP2, CYLD, DOCK9, DUSP6, ECSIT, EGR1, ELK1, ENG, ENTPD1, EPCAM, ETS1, EWSR1, F13A1, FAS, FCER1G, FCGR2A, FCGR2B, FCGR3A, FEZ1, FN1, FOS, FYN, GATA3, GPI, GZMA, GZMK, HCK, HLA-A, HLA-B, HLA-C, HLA-DMA, HLA-DMB, HLA-DOB, HLA-DPA1, HLA-DPB1, HLA-DQA1, HLA-DQB1, HLA-DRA, HLA-E, HLA-G, HMGB1, HRAS, ICAM1, ICAM2, ICAM3, IFI16, IFI27, IFI35, IFIT1, IFITM1, IFITM2, IFNAR1, IFNAR2, IFNGR1, IGF2R, IKBKB, IL10RA, IL11RA, IL13RA1, IL15RA, IL16, IL1R1, IL1RN, IL24, IL2RB, IL2RG, IL32, IL3RA, IL4R, IL6, IL6ST, IL7R, ILF3, INPP5D, IRAK1, IRAK4, IRF1, IRF2, IRF3, IRF4, IRF5, IRF7, IRF8, ISG15, ISG20, ITCH, ITGA1, ITGA4, ITGA5, ITGA6, ITGAL, ITGB1, ITGB2, ITGB4, ITK, JAK1, JAK3, JAM3, KIT, KLRB1, KLRG1, KLRK1, LAG3, LAMP1, LAMP2, LCK, LCP1, LGALS3, LILRB1, LRP1, LTB, LTBR, LTF, LY86, LY9, LY96, LYN, MAF, MAP2K1, MAP2K2, MAP3K1, MAP3K5, MAP3K7, MAP4K2, MAPK1, MAPK14, MAPK3, MAPK8, MAPKAPK2, MARCO, MCAM, MEF2C, MERTK, MFGE8, MICA, MICB, MIF, MME, MS4A1, MSR1, MYD88, NCF4, NFATC3, NFATC4, NFKB1, NFKB2, NFKBIA, NLRC5, NRP1, NT5E, PDGFC, PDGFRB, PIK3CD, PIN1, PNMA1, POU2AF1, PPARG, PRF1, PRKCD, PSEN1, PSMB10, PSMB7, PSMB8, PSMB9, PSMD7, PTPRC, PYCARD, RELA, REPS1, RPS6, RUNX1, RUNX3, S100A12, S100A8, S100B, SAA1, SBNO2, SELL, SELPLG, SERPING1, SH2D1A, SIGIRR, SLAMF6, SLAMF7, SMAD2, SMAD3, SOCS1, SPP1, ST6GAL1, STAT1, STAT2, STAT3, STAT5B, STAT6, SYK, TANK, TAP1, TAP2, TAPBP, TBK1, TCF7, TFE3, TFEB, TFRC, TGFB1, THBD, THBS1, THY1, TIGIT, TLR10, TNFAIP3, TNFRSF10B, TNFRSF11B, TNFRSF13C, TNFRSF14, TNFRSF17, TNFRSF1A, TNFRSF1B, TNFSF10, TNFSF12, TNFSF13B, TNFSF8, TOLLIP, TP53, TPSAB1, TXNIP, TYK2, UBC, VCAM1, VEGFA, VEGFC, YTHDF2, ZAP70

Column: 41598_2021_84568_MOESM8_ESM.xlsx-Table_S2-Gene
Caption: the complement cascade, as revealed by the functional annotation analysis (Fig. 3, Supplementary Table **S2**)  Supplementary Table S2
Genes (81): APOE, ATG10, BATF, BAX, C1QB, C1R, C1S, C3, C3AR1, C4B, CARD11, CCL4, CCR2, CD163, CD36, CD8A, CD8B, CD96, CDH1, CDKN1A, CFB, CHIT1, CR2, CSF3R, CTSH, CXCL13, CXCR4, CXCR6, EGR1, EPCAM, F13A1, FAS, FCGR2A, FCGR3A, FN1, GATA3, GZMA, GZMK, IFITM1, IL15RA, IL1R1, IL24, IL7R, IRF5, IRF7, ISG20, ITGA5, ITK, JAK3, KLRB1, KLRG1, KLRK1, LAG3, LCK, LILRB1, LTF, LY9, LY96, MARCO, MERTK, MICB, NCF4, PIK3CD, POU2AF1, PRF1, PTPRC, S100A12, S100A8, S100B, SAA1, SBNO2, SERPING1, SLAMF6, SLAMF7, SOCS1, THY1, TIGIT, TNFSF8, TPSAB1, VEGFA, ZAP70
